Paper: PMC8594469
Source: Rummagene, which extracts columns of genes from supplementary tables. Genes are given as human symbols even where the study used another organism, and not in the table's order.

Column: supp_078576.120_Supplemental_Table_S2.xlsx-smiFISH_screen_KIF1C-GFP_IP-smFISH_localization_screen_Genes_from_KIF1C-GFP_IP_enriched_mRNAs_targets
Caption: Supplemental Material
Genes (33): ZC3H13, PKHD1, RGS14, NET1, DYNC2I1, KIF1C, ZDBF2, ATRX, L3MBTL3, VPS13C, EVI5, OLA1, OBSL1, ZRSR2, ANKRD36B, NPM1, NEK9, SPAST, BDP1, TRAK2, PAX2, LARP1B, NIN, GOLGA4, GOLGA6L9, MDN1, CCDC18, CHD2, SMAD7, ANKRD36, PARG, SCAPER, LRP2

Column: supp_078576.120_Supplemental_Table_S2.xlsx-smiFISH_screen_KIF1C-GFP_IP-Unnamed_2
Caption: Supplemental Material
Genes (33): NPM1, ANKRD36, CFAP53, NEK9, DYNC2I1, GOLGA4, RGS14, BDP1, SPAST, LRP2, CFAP44, PKHD1, PAX2, KIF1C, CCDC18, ANKRD36B, ZC3H13, MDN1, EVI5, CHD2, ZRSR2, GOLGA6L9, NET1, NIN, SMAD7, TRAK2, ATRX, OBSL1, ZDBF2, PARG, OLA1, L3MBTL3, SCAPER
